Paper: PMC6032947
Gene lists read by software from the paper's tables and supplementary files (Rummagene). Names were converted to human gene symbols, whatever the organism studied; row order is not kept.

Column: HUMU-39-965-s002.xlsx-Variants_after_filtering-Unnamed_5
Caption: After filtering, 11 variants remained (**Supplemental Table 2**)  Supporting information  Click here for additional data file
Genes (11): TTC7A, NHSL1, SNF8, CCDC154, SCN8A, ITPKA, SCYL1, MSLN, TPH2, MTG2, PCDHB1
